Source: Rummagene, which extracts columns of genes from supplementary tables. Genes are given as human symbols even where the study used another organism, and not in the table's order.

Genes (5): ACACA ATF4 SREBF1 FTO FASN
Column: nutrients-17-02546.nxml-Table_2-Gene; nutrients-17-02546.nxml-Table_4-Gene

Paper: PMC12348735
